Paper: PMC10950608
Gene lists read by software from the paper's tables and supplementary files (Rummagene). Names were converted to human gene symbols, whatever the organism studied; row order is not kept.

Column: main.nxml-Table_3-miRNAs
Genes (32): AARS1, ARL8B, CALU, CBFB, EIF4G2, FUS, GLRX5, HSPA9, LANCL1, MYL12A, NCKAP1, NFE2L2, ODC1, PCBP1, PCBP2, PIN1, PPP1CC, RAB11A, ROR1, S100A10, SCOC, SMOC2, SNX2, TIMP3, TMEM98, TPD52L2, TSC22D4, TWF1, VPS37B, XRCC5, YWHAH, ZFP91

Column: main.nxml-Table_3-Top_target_genes
Genes (8): ATP6V1G1, DYNLL1, KBTBD6, KLF9, MDH2, METTL21A, PA2G4, VIM

Column: main.nxml-Table_4-Gene
Genes (10): ATP6V1G1, CBFB, KBTBD6, LANCL1, PCBP1, PCBP2, S100A10, TIMP3, XRCC5, ZFP91
